Paper: PMC4434585 (part 1 of 5)
Source: Rummagene, which extracts columns of genes from supplementary tables. Genes are given as human symbols even where the study used another organism, and not in the table's order.

Column: NIHMS62644-supplement-Supp_Tables.xlsx-Supplementary_Table_5-Supplementary_Table_5_List_of_core_MPC-specific_genes
Caption: within the pancreas, and genomic regions enriched in the enhancer mark H3K4me1 (Fig. 1a, **Supplementary Tables 1,2**)
Genes (480): ABCC6, ACSM3, ACVR2B, ADAMTS13, ADAMTS16, ADAMTS7, ADCY6, AFP, AGPAT4, AGRN, AKAP7, ALS2, AMBP, AMER1, AMH, AMHR2, AMOT, APLP1, ARHGAP22, ARHGEF16, ARHGEF19, ARID3A, ARID3B, ARL10, ARSI, ARSL, ARVCF, ASCL1, ASXL3, ATAT1, ATP7B, B3GALT1, B3GALT5, B4GALNT4, BAHCC1, BASP1, BCORL1, BDNF, BEX1, BMF, BMP1, BNC1, BRSK2, C1QL1, C1QTNF6, C1orf116, C1orf159, C1orf210, C5, CABP7, CACNA1H, CACNB3, CACNG4, CADM1, CADM4, CAPN6, CBARP, CBX2, CBX8, CCKBR, CCNF, CDC25C, CDCA4, CDCA5, CDH10, CDH18, CDH24, CDH6, CDH7, CDK10, CDK6, CDX2, CELF3, CENPF, CFAP91, CHD7, CHDH, CHRFAM7A, CHRNA7, CHTF18, CLDN19, CLDN20, CLDN6, CNNM1, CNTN6, COL11A1, COL18A1, COL22A1, COL26A1, COL27A1, COL2A1, COL4A5, COL9A3, CPA1, CPA2, CPAMD8, CPSF1, CPXM1, CRB2, CRB3, CTNND2, CTXN1, CUL7, CUX2, CXXC4, CYP27C1, DACT2, DAPK1, DBN1, DCDC2, DCHS1, DCX, DDX11, DIPK1B, DKK2, DKKL1, DLK1, DLL1, DLL3, DNAJC22, DNASE1, DNMT3A, DPEP1, DPYSL5, DRAXIN, DZIP1L, E2F7, EFNA2, EFNA3, EFNA4, EFNB3, EFR3B, ELFN1, ELOB, ENC1, ENTPD8, EPCIP, EPHA6, EPHA7, EPHB2, EPHB3, EPPK1, ERBB2, ESPL1, EXOC3L1, FAM171A2, FAT4, FBN2, FBN3, FBXW9, FGF9, FGFR3, FGFR4, FGFRL1, FIGNL2, FKBP10, FLRT2, FLRT3, FOXA2, FOXA3, FOXP4, FRAS1, FREM2, FSCN1, FSCN2, FZD2, GAL3ST1, GALR1, GALR2, GATA5, GCNT1, GFRA3, GJB1, GLI2, GLIS3, GPC2, GPC6, GPR161, GPR173, GPR20, GPRIN1, GPSM1, GRB7, GRHL2, GRIP1, GTSE1, H2AX, H2BC9, HIC2, HMGA2, HNF1A, HNF1B, HNF4A, HOXB3, HOXB5, HOXC5, HSFX1, HUNK, IGDCC3, IGDCC4, IGF2, IGF2BP1, IGF2BP2, IGFALS, IGLON5, IGSF3, IGSF9, INCENP, INS-IGF2, IQGAP3, ISX, ISYNA1, ITIH2, KCNA6, KCNG1, KCNH7, KCNH8, KCNIP1, KCNJ16, KCNN1, KCTD15, KCTD16, KIAA1549L, KIF12, KIF18B, KIF20A, KIF22, KIF26B, KIF27, KIF4A, KIF4B, KIFC1, KIRREL2, KLC3, KMT5C, KRT18, KRT8, KRTAP5-2, L3MBTL1, LAMA1, LEFTY1, LIN28B, LLGL1, LLGL2, LMNB1, LMNB2, LOXL1, LOXL3, LPAR2, LRATD2, LRBA, LRFN1, LRP2, LRRC4B, LRRN1, LRRN2, LRRN3, LRRN4, LRRTM1, LYPD6, LYPD6B, MACROH2A2, MAGEL2, MARVELD3, MCM2, MDFI, MDK, MEGF6, MEIS1, MEIS3, MEST, METRN, MEX3A, MEX3B, MFAP2, MGAT3, MIA2, MKI67, MLLT11, MMP11, MNX1, MST1, MXD3, MYO3A, MYRF, N4BP2, NASP, NBPF1, NBPF12, NECTIN2, NEUROD1, NEUROG3, NINL, NIPSNAP1, NKX3-2, NKX6-1, NLGN3, NLRP2, NPC1L1, NPW, NREP, NRG3, NSD2, NT5DC2, NXPH2, NYNRIN, OLFM2, ONECUT1, ONECUT2, P3H1, P3H4, PABPC1L, PAFAH1B3, PAK3, PAK5, PCBP4, PCYT1B, PDX1, PFAS, PFKFB4, PHF21B, PIMREG, PITX2, PLAG1, PLCXD1, PLEKHG4B, PLXNA3, PNMA3, POGLUT2, POLD1, POLE, POMC, POU6F2, PRC1, PRDM16, PRG2, PRKCG, PROM1, PRRT3, PRSS35, PSRC1, PTF1A, PTK7, PTPRG, PTPRH, PTTG2, PYCR1, QPRT, RAB3B, RAI1, RASSF10, RASSF7, RBP1, RCOR2, RFX3, RGS12, RNASEH2A, RNF207, RNF43, ROR1, RTN4R, SALL2, SALL4, SAMD11, SAPCD2, SBK1, SCN9A, SCTR, SCUBE3, SDK2, SELENOV, SEMA4G, SERPINA4, SEZ6L, SFRP5, SHANK2, SHC2, SHF, SIM1, SIPA1L3, SKP2, SLC22A8, SLC26A1, SLC29A4, SLC34A3, SLC39A5, SLC4A4, SLITRK5, SMN1, SMO, SOCS6, SOX12, SOX6, SPATA13, SPHK1, SPINK1, SPRR2F, SPTAN1, SRCIN1, SSC4D, ST6GAL2, ST8SIA2, STRA6, SYT6, TAS2R5, TCF3, TENM4, TET1, TET3, TGFB2, THBS3, TIA1, TICRR, TIMELESS, TK1, TLE6, TM4SF4, TMEM132A, TMEM88, TNFRSF19, TNRC18, TONSL, TOP1, TRAIP, TRIM45, TRIM46, TRIM71, TRIOBP, TRO, TROAP, TRPC4, TSPAN10, TTLL2, TTYH1, TTYH3, TUBB3, TUBB4B, UBE2C, UGT2B7, VASH1, VCAN, VEPH1, VIL1, VPS37D, VWA5B1, WFIKKN1, WNK2, WNT7B, WNT8B, WWOX, XKR5, ZBTB12, ZBTB39, ZC4H2, ZDHHC11, ZFHX2, ZFHX4, ZKSCAN1, ZKSCAN7, ZMYM3, ZNF154, ZNF229, ZNF254, ZNF286A, ZNF300, ZNF331, ZNF497, ZNF579, ZNF594, ZNF608, ZNF618, ZNF670, ZNF697, ZNF703, ZNF738, ZNF771, ZNF837, ZSCAN20, ZSCAN23, ZSWIM5

Column: NIHMS62644-supplement-Supp_Tables.xlsx-Supplementary_Table_7-Unnamed_3
Caption: within the pancreas, and genomic regions enriched in the enhancer mark H3K4me1 (Fig. 1a, **Supplementary Tables 1,2**)
Genes (1879): A4GNT, AADACL2, AADACL4, AASDH, AASDHPPT, ABCC12, ABCC3, ABHD11, ACAA2, ACBD6, ACKR1, ACKR3, ACO1, ACOT13, ACOX2, ACSL1, ACSL3, ACTBL2, ACTR3, ACY3, ADA2, ADAM18, ADAM28, ADAMTS12, ADAMTS16, ADAMTS18, ADAMTS5, ADAMTS6, ADAMTS9, ADAMTSL1, ADCY10, ADCY5, ADCYAP1, ADGRF4, ADGRF5, ADGRG6, ADGRL2, ADGRL3, ADNP, ADRA2C, ADTRP, AFAP1, AGMO, AGR2, AGTPBP1, AGTR1, AHCYL2, AIFM2, AIPL1, AKAP10, AKAP13, AKIRIN2, AKR1D1, AKT3, ALCAM, ALDH4A1, ALDH7A1, ALG2, ALG8, ALKAL2, ALOX15, ALPK2, ALX1, AMBP, AMELX, AMOT, AMOTL2, AMPH, AMT, ANGPT1, ANKH, ANKRD17, ANKRD30A, ANKS1A, ANKS1B, ANTKMT, ANXA1, ANXA3, AOAH, AOPEP, AP2A2, APBA1, APBB2, APCDD1, APEH, APOA1, APOB, APOBEC4, APPL2, AQP4, AQP7, ARAP2, ARG1, ARHGAP11A, ARHGAP18, ARHGAP24, ARHGAP26, ARHGAP29, ARHGAP32, ARHGAP5, ARHGEF16, ARHGEF26, ARHGEF28, ARHGEF4, ARID5B, ARL14EP, ARL4C, ARL5A, ARMC10, ARMC2, ARPP19, ARPP21, ARRDC3, ARRDC4, ARSD, ASAH2, ASAP1, ASB1, ASH2L, ASTN1, ASXL1, ASXL3, ATAD1, ATAD2B, ATE1, ATF7IP2, ATM, ATP10B, ATP10D, ATP11B, ATP1A1, ATP1B1, ATP2B1, ATP7B, ATP9A, ATRN, ATRNL1, ATXN1, ATXN10, ATXN7, AUTS2, AXIN2, B3GALNT1, B3GALT1, B3GAT1, B4GALNT2, B4GALT6, BAAT, BACE1, BACH1, BACH2, BAHCC1, BANF2, BARD1, BBOX1, BBS10, BCAS4, BCHE, BCKDHB, BCL11A, BCL11B, BCL2L10, BCLAF1, BCOR, BCR, BEX3, BHLHE23, BHMT, BICC1, BIN1, BIRC2, BMI1, BMP2, BMP3, BMP7, BMPR1B, BPNT2, BRINP3, BRWD3, BTD, BZW1, C10orf105, C17orf78, C1D, C1QL2, C1QTNF8, C1QTNF9, C1orf116, C3, C6orf136, C8A, C8B, CA10, CABYR, CACNA2D3, CACNB2, CACNG1, CACNG6, CADM1, CALB1, CALCB, CALM1, CALML5, CAMK1D, CAMK2B, CAMK2D, CAPN8, CAPN9, CAPZA2, CARD11, CARM1, CASD1, CASQ2, CAV3, CAVIN2, CBLB, CBX2, CBX4, CBX8, CBY2, CCDC6, CCL14, CCL20, CCN2, CCNA1, CCND2, CCNL1, CCNQ, CCR4, CD180, CD200, CD22, CD300A, CD36, CD5L, CD84, CDC42EP2, CDC42EP4, CDCA2, CDH10, CDH11, CDH18, CDH2, CDH5, CDH6, CDK14, CDKN1C, CDON, CDV3, CDX2, CDYL, CEBPD, CELF2, CEMIP, CEP135, CEP164, CEP83, CETN3, CGNL1, CHD1, CHD2, CHD3, CHD6, CHD9, CHKA, CHRDL2, CHRM2, CHRNA9, CHST12, CHST2, CHST9, CITED2, CITED4, CLCN3, CLCN5, CLDN10, CLDN23, CLEC14A, CLEC4C, CLIC6, CLINT1, CLMP, CLTA, CLU, CLVS1, CMPK2, CMTM7, CNGA3, CNGB3, CNKSR2, CNN3, CNNM1, CNR1, CNTN3, CNTN6, CNTNAP2, CNTNAP4, CNTNAP5, COBL, COL14A1, COL17A1, COL19A1, COL27A1, COL28A1, COL2A1, COL3A1, COL4A6, COL6A2, COPS5, COPS8, CORIN, COX6A1, COX7A2L, CP, CPA3, CPB1, CPD, CPSF4L, CPSF6, CPXCR1, CRB2, CRBN, CREB3L2, CREB5, CREBBP, CREBRF, CRIM1, CRTAM, CRYAA, CSE1L, CSGALNACT1, CSMD3, CSN1S1, CSNK1E, CSPP1, CST3, CST7, CTBP2, CTDSPL, CTNNA2, CTNNB1, CTNND2, CTSB, CTSL, CTSO, CTTNBP2, CUX2, CWC22, CXADR, CXCL1, CXCL17, CXXC4, CYB5A, CYB5R2, CYBB, CYLC2, CYP11B2, CYP26A1, CYP26B1, CYP2B6, CYP3A7, CYP4V2, CYP51A1, DAAM1, DAAM2, DAB1, DAB2, DACH1, DACT2, DAGLA, DAOA, DAP, DBF4B, DBX1, DCN, DCT, DCTD, DDC, DDHD1, DDI1, DDX18, DDX23, DDX50, DDX52, DHDDS, DHRS3, DHX40, DIAPH3, DIO3, DIP2C, DIPK2A, DIRAS3, DKK1, DKK2, DLD, DLG5, DLGAP1, DLL1, DLX4, DMAC1, DNAH1, DNAH12, DNAH6, DNAH9, DNAJB12, DNAJB4, DNAJB9, DNAJC15, DNAJC22, DNASE2B, DNM3, DOCK10, DPF3, DPP10, DPYD, DSC1, DSCAM, DSCAML1, DSG1, DSG3, DSP, DSTN, DTD2, DTNBP1, DUSP10, DUSP29, DUSP4, DUSP6, DUSP9, DUT, DYNLRB2, DYNLT1, DYSF, DZIP3, EBF2, ECT2L, EDA, EDEM1, EDIL3, EDN1, EDN3, EDNRA, EDNRB, EDRF1, EEF1B2, EEF1E1, EFEMP1, EFHB, EFHD2, EFNA5, EFNB1, EFNB2, EGFL8, EGFR, EGLN2, EGLN3, EHBP1, EHF, EIF1B, EIF4B, EIF4G3, EIF5, EIF5A2, ELAC2, ELAPOR2, ELAVL2, ELF2, ELF4, ELFN1, ELK4, ELL2, ELOA, EMC2, EMP1, EMX1, ENC1, ENOX1, ENPP6, ENTPD3, ENTPD5, EPB41L2, EPB41L5, EPCIP, EPHA2, EPHA4, EPHA7, EPHA8, EPM2A, EPYC, ERBB2, ERBB4, ERC1, ERC2, ERCC4, ERGIC3, ERI1, ERI3, ERLIN2, ERMARD, ESRRB, ESRRG, ESX1, ETAA1, ETFBKMT, ETV1, ETV3, ETV4, ETV7, EVL, EXOC6, EYA1, EYA2, EZR, F2, F7, FABP5, FAIM2, FAM114A1, FAM120A, FAM161A, FAM163A, FAM20A, FAM241A, FAM3D, FAM90A1, FAM9C, FANCA, FANCC, FANCL, FANK1, FAT3, FAT4, FBLN1, FBN2, FBP1, FBXO25, FDFT1, FER, FER1L6, FERMT1, FEZF2, FFAR2, FGA, FGF12, FGF9, FGFBP2, FGFR2, FGFR4, FGGY, FHIT, FHL2, FIGNL1, FILIP1L, FIS1, FKBP3, FLRT1, FLRT2, FLRT3, FLT1, FLT4, FMN2, FMNL2, FMO2, FN1, FNBP1L, FOLR3, FOXA1, FOXA2, FOXA3, FOXC1, FOXD1, FOXJ1, FOXJ3, FOXK1, FOXO1, FOXP1, FOXP2, FOXP4, FRAT1, FRAT2, FREM2, FRG1, FRMD1, FRMD4A, FRMPD4, FRY, FRZB, FSCB, FSTL5, FTCD, FTHL17, FTSJ3, FUT8, FZD1, FZD4, FZD5, FZD7, FZD8, G3BP1, G6PC1, GABBR2, GABRB2, GABRP, GADD45G, GALC, GALM, GALNT17, GALNT7, GALR1, GAP43, GAPVD1, GAS1, GASK1B, GATA3, GATA4, GATA6, GATM, GBE1, GC, GCA, GCFC2, GCNT1, GCOM1, GDF15, GDF7, GEMIN7, GFRA1, GHITM, GID8, GINS2, GJD3, GJD4, GLRX, GLRX3, GLS, GLYATL2, GMCL1, GMPR, GNAI1, GNAQ, GNAZ, GNG12, GNPAT, GNPDA1, GNRH2, GOLGA7B, GOLIM4, GOLPH3, GOLT1A, GP5, GPATCH3, GPC3, GPC4, GPC5, GPC6, GPER1, GPM6A, GPR12, GPR160, GPR17, GPR21, GPR31, GPR45, GPR55, GPR6, GPR65, GPRC5C, GPX8, GRAMD4, GRB14, GREB1, GREM2, GRHL2, GRIA4, GRIK1, GRIK2, GRIN2A, GRIN2B, GRK5, GRM7, GRM8, GRP, GRPEL1, GRPR, GSTM3, GSTM4, GSTO1, GTF3C1, GTF3C6, GTPBP4, GTSF1L, GUCA1C, GUCY1A1, GUCY1A2, GUCY1B1, GYG1, GYPC, GZMB, H1-0, HABP2, HACE1, HCRTR2, HDAC4, HDHD3, HEBP2, HECW2, HES1, HEXB, HHAT, HHIP, HIKESHI, HIP1R, HLA-C, HLCS, HMGCS2, HMGXB4, HNF1A, HNF1B, HNMT, HNRNPA3, HOOK1, HOXB1, HOXB13, HOXB2, HOXC4, HPCAL1, HPSE, HPSE2, HPX, HRH4, HS3ST4, HS3ST5, HS6ST1, HSDL2, HSPA4, HSPA4L, HSPBAP1, HTR1A, HTR1E, HTR2A, HTR3A, HUNK, HYCC1, IBTK, ID2, ID4, IDH1, IDNK, IDUA, IFIT5, IFNGR1, IFNK, IFT22, IFT70A, IGF2, IGF2BP3, IGFBP3, IGFBP7, IGLL1, IL13RA2, IL15, IL20RA, IL5RA, IL6ST, IL7, ILKAP, IMMP2L, IMPDH2, IMPG1, INO80D, INPP4B, INSIG1, INSIG2, INTS2, INTS4, IPCEF1, IREB2, IRF2BP2, IRS2, ISL1, ISM1, ISX, ITGB1, ITGB6, IVNS1ABP, JADE2, JAG1, JARID2, JUN, KANK1, KAT2B, KATNB1, KCNAB1, KCNE1, KCNG1, KCNIP4, KCNJ16, KCNJ3, KCNK1, KCNK12, KCNK16, KCNK9, KCNMA1, KCNMB2, KCNMB3, KCNMB4, KCNN2, KCNS3, KCNV1, KCTD1, KCTD16, KCTD18, KCTD19, KCTD4, KCTD7, KCTD8, KDM1A, KDM4C, KDM6A, KHDRBS2, KHDRBS3, KIAA1217, KIF12, KIF13B, KIF16B, KIF26B, KIFC3, KITLG, KLF14, KLF2, KLF3, KLF5, KLHL1, KLLN, KMT2E, KPNA2, KRAS, KREMEN1, KRR1, KRT18, KRT78, KRTAP5-6, KTI12, LAMA1, LAMB1, LAMB4, LCA5, LCLAT1, LCTL, LDLRAD1, LGALS8, LGALSL, LGR4, LGSN, LHCGR, LHFPL2, LHFPL6, LHX1, LHX5, LIFR, LIMCH1, LIN28A, LIN28B, LIPC, LMAN1, LMO3, LMO7, LMOD2, LMOD3, LMX1B, LNX1, LPCAT1, LRAT, LRATD2, LRFN2, LRFN5, LRGUK, LRIG1, LRIG3, LRP6, LRRC23, LRRC3B, LRRC4, LRRC7, LRRCC1, LRRN3, LRRN4, LRRTM2, LRRTM4, LRTM2, LSAMP, LSG1, LTBP2, LUC7L3, LYPD1, LYPD6, LYPLAL1, LYZL1, LYZL2, LYZL6, LZTS1, MAB21L2, MACROH2A2, MAD1L1, MAF, MAGEB18, MAGEH1, MAGI1, MAGI2, MAMLD1, MAN1A2, MAOA, MAP1LC3B2, MAP1LC3C, MAP2, MAP2K5, MAP3K1, MAP3K15, MAP3K7, MAP3K8, MAPK10, MAPK8, MAPK8IP1, MAPKAP1, MAPRE2, MARCKS, MARS2, MAST4, MAT2A, MAT2B, MATN1, MATN2, MBD2, MBD5, MBL2, MBOAT2, MCF2L2, MCHR2, MCTP2, MCUR1, MDFIC, MDGA2, ME3, MECOM, MED13, MED30, MEF2C, MEGF6, MEIS1, MEIS2, MEOX1, METRN, METTL24, METTL3, METTL4, MGAT4A, MGAT5, MGP, MGST2, MID1, MID1IP1, MITF, MKKS, MLLT10, MLN, MMADHC, MMD, MND1, MNX1, MOB3B, MON1B, MPP4, MPP7, MPPED2, MPZL1, MROH2B, MRPL19, MRS2, MRTFB, MSANTD4, MSI2, MSMO1, MSR1, MSRA, MSRB2, MSX2, MTDH, MTHFD1L, MTNAP1, MTNR1A, MTNR1B, MTRES1, MVB12B, MXI1, MYC, MYCN, MYD88, MYH10, MYH13, MYH15, MYO5C, MYO9A, MYOCD, NACA2, NACC2, NALF2, NAPG, NARS2, NAT2, NAV2, NAV3, NBEA, NCKAP5, NCMAP, NDC80, NDFIP2, NDN, NDUFV2, NEBL, NECAB1, NECTIN3, NEDD4L, NEFM, NEGR1, NEK10, NEK2, NEO1, NEU4, NEUROD6, NFATC2, NFE2L3, NFIA, NFIL3, NFKB2, NFU1, NGF, NIBAN1, NIPAL1, NIT2, NKAIN3, NKX3-1, NKX6-1, NKX6-2, NLK, NMT2, NNMT, NOG, NOL11, NOL4, NOSTRIN, NPHP4, NPNT, NPS, NPSR1, NPVF, NR2C2, NR2F1, NR2F2, NR3C1, NR5A1, NR5A2, NRBF2, NRDC, NRG3, NRIP1, NRP1, NRP2, NRSN1, NRXN3, NSMCE3, NSRP1, NSUN3, NSUN7, NT5C1B, NT5C3A, NTF3, NTMT1, NTRK2, NUDT12, NUDT4, NUDT8, NUF2, NUP214, NUP88, NUS1, NXPH1, NXPH2, NXT1, OARD1, OCA2, OCLN, OGDHL, OGFRL1, OLFM4, OMA1, ONECUT1, OPCML, OPRK1, OR6C4, OR6T1, OR6X1, OR9G4, OR9Q1, ORAI1, ORMDL2, OSBPL6, OSBPL9, OSMR, OSR1, OSTN, OTOL1, OTX1, OXR1, PACRG, PADI1, PAK3, PAK5, PALMD, PANK3, PAPLN, PAPSS2, PARD3, PARD3B, PARD6B, PARL, PARP16, PAWR, PAX1, PAX4, PAX9, PBX1, PCBD1, PCDH10, PCDH18, PCDH20, PCDH7, PCNX2, PCP4, PCSK1, PCSK5, PDCD4, PDE1C, PDE3A, PDE4D, PDE5A, PDE9A, PDGFA, PDHA2, PDX1, PDZRN3, PDZRN4, PELI2, PELO, PERP, PEX13, PEX2, PEX3, PFKFB3, PFKP, PGBD5, PGRMC2, PHACTR1, PHACTR4, PHEX, PHF6, PHGDH, PHLPP1, PHYHIPL, PIAS1, PIGC, PIGR, PIK3AP1, PIK3C3, PIK3CB, PIK3R1, PIM1, PIPOX, PITRM1, PKDCC, PKN2, PKP2, PLA2G12B, PLA2G4A, PLAAT1, PLAAT5, PLCB1, PLCB4, PLCG2, PLCH1, PLCL1, PLCL2, PLCZ1, PLEKHA5, PLEKHA7, PLEKHF2, PLEKHG1, PLEKHG7, PLPP3, PLPP5, PLS3, PLSCR4, PLXDC2, PLXNC1, PLXND1, PMFBP1, PMM1, PNMA2, PNPLA1, POC5, PODXL, POFUT2, POFUT3, POGK, POLR2C, POLR3B, POMGNT2, PON2, PON3, POU3F1, POU3F3, POU5F2, PPIB, PPIC, PPM1H, PPP1R12A, PPP1R1C, PPP1R26, PPP1R2B, PPP1R2C, PPP1R3B, PPP1R3C, PPP1R9A, PPP2R1B, PPP2R2D, PRAG1, PRB2, PRCP, PRELID2, PRICKLE1, PRICKLE2, PRIM2, PRIMA1, PRKAA2, PRKD1, PRKG2, PRKN, PRL, PRMT6, PROX1, PRPF18, PRPS2, PRR13, PRRC1, PRSS23, PRSS55, PRTG, PRUNE2, PSAPL1, PSIP1, PSMB2, PSMD14, PSMD7, PSRC1, PTBP2, PTGER4, PTGIS, PTH2R, PTK2, PTP4A1, PTPN13, PTPN3, PTPRC, PTPRG, PTTG1, PUM3, PWP1, PXDN, PXYLP1, PYGO1, QKI, QRICH1, RAB11FIP2, RAB11FIP4, RAB12, RAB25, RAB27B, RAB28, RAB32, RAB36, RAB38, RAB3C, RAB4A, RAC1, RAD23B, RAD51B, RAF1, RAG2, RAI1, RAI2, RALA, RALGAPA2, RALGPS1, RALY, RAP1GAP, RAP1GAP2, RAPGEF2, RAPGEF4, RARA, RARS1, RASEF, RASGEF1A, RASL10A, RASL11B, RB1, RBBP8, RBFOX1, RBM15B, RBM33, RBM47, RBMS3, RBP1, RBPMS, RCBTB2, REEP3, RELL1, RERE, RETREG1, REV1, REV3L, RFC3, RFFL, RFPL4B, RFX4, RGL4, RGN, RGPD5, RGR, RGS1, RGS18, RGS4, RHD, RHEB, RHO, RHPN2, RIMS2, RIN2, RIT2, RNASE3, RNASE4, RNASEH2B, RND3, RNF113B, RNF144A, RNF146, RNF152, RNF157, RNF217, RNF8, RNFT2, ROBO1, ROBO2, ROPN1, ROR1, RORA, RPH3AL, RPL10L, RPL14, RPL30, RPS6KA3, RPS6KC1, RRAGA, RRM2, RSBN1L, RSPH4A, RTL8C, RTN4RL1, RUNX1, RUNX3, RUSC2, RWDD3, RXFP2, RXRA, SALL1, SALL2, SALL4, SAMD4A, SAMSN1, SAP30L, SARDH, SARM1, SATB2, SBSPON, SCAF11, SCAF8, SCAND3, SCARB1, SCCPDH, SCFD2, SCGB1A1, SCGB3A2, SCGN, SCML1, SCN1A, SCP2D1, SCTR, SCUBE1, SCUBE3, SDHB, SDK1, SDK2, SDR42E1, SEC11C, SEL1L, SELENON, SEMA3A, SEMA3C, SEMA3E, SEMA4D, SEMA6A, SEMA6D, SERBP1, SERINC5, SERP2, SERPINA3, SERPINA6, SERPINB9, SERPINF1, SESN1, SETBP1, SETD2, SETMAR, SEZ6L, SFSWAP, SGCG, SGK1, SH2B2, SH2D4A, SH3BGRL2, SH3BP5, SH3D19, SH3GL2, SH3GL3, SH3RF2, SHH, SHISA3, SHROOM3, SI, SIAH1, SIK1, SIK2, SIM1, SIPA1L1, SKA1, SKAP1, SKAP2, SKIL, SKOR1, SLC10A1, SLC11A1, SLC12A7, SLC14A2, SLC15A1, SLC16A3, SLC16A7, SLC16A8, SLC17A3, SLC20A2, SLC22A2, SLC22A6, SLC24A2, SLC25A21, SLC25A52, SLC26A3, SLC26A8, SLC29A3, SLC2A10, SLC2A2, SLC2A7, SLC30A1, SLC30A10, SLC30A8, SLC34A2, SLC35F4, SLC38A2, SLC38A5, SLC39A11, SLC3A1, SLC41A2, SLC41A3, SLC44A3, SLC44A5, SLC45A1, SLC45A2, SLC45A3, SLC5A9, SLC60A2, SLC6A12, SLC6A4, SLC75A1, SLC7A11, SLCO2A1, SLCO2B1, SLF1, SLIT2, SLITRK2, SLTM, SMAD9, SMARCA1, SMC2, SMC3, SMG6, SMIM21, SMOC1, SMOC2, SMPX, SMS, SMYD2, SMYD3, SNAI2, SNCAIP, SND1, SNTG1, SNX11, SNX16, SNX19, SNX2, SNX9, SOBP, SOCS5, SOCS6, SOD3, SORCS1, SORCS3, SOX11, SOX2, SOX21, SOX4, SOX5, SOX6, SOX9, SP3, SPACA1, SPACA4, SPAG16, SPATA31A7, SPATA6, SPHKAP, SPINK14, SPMAP2, SPOCK2, SPON2, SPOPL, SPP1, SPPL3, SPRED1, SPRED2, SPTLC3, SPTSSB, SRSF10, SRSF11, SRSF7, SSTR1, SSTR4, ST18, ST3GAL5, ST6GALNAC2, ST6GALNAC6, ST7, ST8SIA2, STAC, STAG1, STARD13, STARD4, STH, STIM2, STK17A, STOML3, STRN, STT3B, STX17, STX18, STX8, STXBP5, STXBP5L, SUCLG1, SUCLG2, SUCNR1, SULF1, SULF2, SULT1B1, SULT2A1, SUN1, SUPT3H, SUPT4H1, SUSD4, SVIL, SVOPL, SYDE2, SYK, SYN3, SYNDIG1, SYNE1, SYNE2, SYNPR, SYT1, SYT13, TAB2, TADA2B, TAF1D, TAFA2, TANC1, TANC2, TARDBP, TBC1D3, TBC1D31, TBC1D5, TBKBP1, TBL1X, TBL1XR1, TBX2, TBX3, TBXT, TC2N, TCAIM, TCF4, TCF7L2, TCIM, TCP11, TDRD3, TDRP, TEAD2, TECTB, TEF, TENM4, TESC, TET2, TEX10, TF, TFB1M, TFDP3, TFEC, TFF1, TGFB2, TGFBR2, TH, THBD, THBS2, THBS4, THEM4, THEMIS, THRB, TIAL1, TIAM2, TICAM2, TIGD2, TIGIT, TIMD4, TJP1, TKTL2, TLCD4, TLE3, TLL1, TLR3, TLR4, TLR5, TM2D1, TM4SF4, TM9SF3, TMEM123, TMEM125, TMEM126B, TMEM131, TMEM135, TMEM140, TMEM141, TMEM167A, TMEM177, TMEM181, TMEM182, TMEM184A, TMEM184C, TMEM185A, TMEM196, TMEM200A, TMEM200B, TMEM260, TMEM37, TMEM40, TMEM45B, TMEM51, TMEM53, TMEM86B, TMEM87B, TMEM97, TMPRSS2, TMTC2, TNFAIP3, TNFRSF19, TNFSF13B, TNFSF15, TNFSF18, TNIK, TNKS, TNMD, TNNI3K, TNP1, TNPO3, TNS1, TNS3, TOB1, TOM1L1, TOX3, TPD52L1, TPM1, TPPP, TPRN, TRAPPC10, TREH, TREM1, TRH, TRIB1, TRIB2, TRIM24, TRIM44, TRIM45, TRIM61, TRIM63, TRIML1, TRIO, TRMT9B, TRNP1, TRPC4AP, TRPC7, TRPM3, TRPM5, TRPV4, TRRAP, TSHB, TSHZ2, TSHZ3, TSPAN8, TSPEAR, TSPO2, TSSK1B, TTC12, TTC29, TTC8, TTLL2, TTLL5, TTLL6, TTLL7, TTPAL, TTR, TUT7, TYRP1, TYW1, TYW5, UBASH3B, UBE2F, UBE2H, UBE3A, UBL3, UBR2, UBXN2B, UCHL5, UCP1, UFL1, UGCG, UGDH, UGT2A3, UGT2B10, UGT2B7, UGT8, ULBP3, UMPS, UNC13C, UNC5C, UNC5D, UNC93A, UQCR10, UQCRFS1, URAD, USF3, USH2A, USP25, USP7, UST, UTP18, UTRN, VAC14, VAPB, VASH1, VAV3, VCX3A, VEGFA, VGLL2, VILL, VLDLR, VMP1, VPS25, VPS54, VPS8, VRK1, VRTN, VSX2, VWC2L, WARS2, WASF3, WASL, WDFY2, WDR82, WDSUB1, WNT16, WNT4, WNT7A, WNT7B, WWC2, WWOX, XPNPEP1, XYLT1, YARS2, ZAR1, ZBTB10, ZBTB43, ZBTB44, ZBTB7C, ZC3H18, ZC3HC1, ZCCHC13, ZEB1, ZFHX2, ZFP36L1, ZFP36L2, ZFP64, ZFPM2, ZFX, ZKSCAN1, ZMAT4, ZMIZ1, ZMYM2, ZMYND11, ZMYND8, ZNF133, ZNF217, ZNF236, ZNF281, ZNF320, ZNF385D, ZNF423, ZNF43, ZNF431, ZNF503, ZNF513, ZNF518B, ZNF521, ZNF579, ZNF608, ZNF609, ZNF648, ZNF664, ZNF697, ZNF703, ZNF704, ZNF706, ZNF747, ZNF750, ZNF768, ZNF770, ZNF782, ZNF816, ZNF83, ZNF831, ZNF846, ZNRF4, ZP4, ZPLD1, ZPR1, ZRANB1, ZWINT
